Gene lists read by software from the paper's tables and supplementary files (Rummagene). Names were converted to human gene symbols, whatever the organism studied; row order is not kept.

Genes (195): ABCF2 ACAT2 ACO1 ADCK5 ALDH1L2 ALX1 AMFR AMH ANGPTL7 ANKRD13D ANXA6 AQP4 ARRDC2 AS3MT ASRGL1 ASS1 ATIC ATP5F1B ATP6V1F AURKA BAG2 BAMBI BOP1 BRK1 C1QTNF5 CALML4 CCT2 CCT5 CD151 CDA CHCHD10 CHTF18 CLIC4 CLPP CNTLN COL5A1 COX4I2 CRYL1 CRYM CSRP2 CTDSP2 CTH CXXC5 CYP17A1 CYP1A2 CYP2F1 CYP46A1 DBI DENND10 DEPTOR DHRS7B DIXDC1 DNPH1 DPEP1 E2F4 ECI2 EMC6 EMG1 ENO1 ENO3 ENTPD2 ERO1B F13A1 F5 FABP3 FAF1 FAM13B FLVCR1 GABRA1 GABRA3 GALNS GDI2 GGACT GLDC GPATCH8 GPC3 GTPBP4 GUCY1A1 H1-0 HCFC1 HEATR3 HINT1 HNRNPUL1 HPN HSD3B2 HUWE1 ID1 IDH1 IGFBP4 IL13RA1 INTS15 IPO5 IRF7 KBTBD12 KLF6 LECT2 LHX3 LIAS LIPG LMO1 LONP1 LPAR3 LUM MAP3K15 MARCHF3 MFAP2 MMGT1 MORN3 MPP1 NACAD NANOS3 NCCRP1 NDUFB5 NDUFS5 NHLRC3 NIP7 NOC2L NR0B1 NR2C2AP NUP93 NXN P2RY11 PACS1 PCGF2 PCK2 PDGFRB PDP1 PGAM2 PHGDH PIM3 PITRM1 PLEKHB2 PLIN2 POLE2 POR PPIG PRPF8 PRSS23 PSMD1 RAB20 RAD9A RASGRP1 RBP4 RCC1 RD3 REEP3 RGS18 RHAG RPS2 RSPH3 SARS2 SCHIP1 SCN3B SELENBP1 SERPINF1 SF3B1 SH3BGRL3 SIRT3 SLC12A4 SLC25A26 SLC25A37 SLC25A47 SLC30A1 SLC39A2 SMOX SMTN SMYD1 SNRPB2 SNTB1 SOX8 SPRY4 SSR2 SULT1C4 TAX1BP3 TBX1 TCERG1 TENT4B TM2D1 TMEM106A TPM1 TPM4 TPR TRHDE TRIP12 TRPM5 TSPAN6 UBALD1 UBE2A USP36 USP5 WTAP YEATS4 YKT6 ZIC4 ZNF536
Column: pone.0053302.s009.xls-Feuil1-Gene_Name
Caption: Identification of genes with putative conserved Androgen Response Elements. An excel file containing all putative conserved Androgen Response Elements (cAREs) and Estrogen Response Elements (cEREs) identified in the promoter of Gasterosteus aculeatus genes. Each line corresponds to one such putative ARE. For genes harbouring several of these putative response elements, as many lines as necessary are presented. Provided is the “Ensembl Gene ID” and associated “Gene Symbol” and “Description”, the chromosome location (“Chromosome” and “Strand” of the gene; the “Start” and “End” of the motif), the Transfac “Matrix ID” that matched the motif, the corresponding “Genomic sequence”, its position relative to the Transcription Start Site (“−10000/−5000”, “−5000/−2000”, “−2000/−1000”, “−1000/0”, “0/+200”, “+200/+400”, “+400/+1000” and “+1000/+2000”; labelled “0” or “1”), the “Cross-species conservation score” and the “Orientation” of the motif (+ or −). Column D indicates those genes that are “Predicted as “Somatic” with a proximal cARE”. If such a gene harbours several putative AREs, then only that (those) identified in the proximal region is (are) bolded.(XLS)  Click here for additional data file

Paper: PMC3536770
